Paper: PMC9315315
Gene lists read by software from the paper's tables and supplementary files (Rummagene). Names were converted to human gene symbols, whatever the organism studied; row order is not kept.

Column: Table4.xlsx-Supplementary4-Unnamed_17
Caption: Click here for additional data file
Genes (19): ADCY1 ASIC2 CCKAR CNR1 FTO GRM4 GRM7 GRM8 ITPR3 IZUMO1 LTBR MTCH2 OR2T11 OR2T27 PLCB2 RGS6 SLC6A3 TAS1R2 TCF7L2

Column: Table5.xlsx-Supplementary5-Unnamed_37
Caption: Click here for additional data file
Genes (32): ADCY1 ADCY10 ASIC2 CA6 CEP290 EFR3B FTO GLDC GNAT3 GRM4 GRM7 GRM8 IL6 ITPR3 IZUMO1 KCTD15 OPRM1 RGS6 RUNX1 SCNN1A SH2B1 SHPK TAS1R1 TAS2R20 TAS2R3 TAS2R4 TAS2R50 TCF7L2 TNFRSF1A TRPA1 TRPV1 UBE3A

Column: Table2.xlsx-Supplementary2-Unnamed_1
Caption: Click here for additional data file
Genes (73): ADCY1 ADCY10 ADIPOQ AGT ASIC1 ASIC2 BDNF CA6 CCKAR CD36 CEP290 COG2 FFAR1 FFAR4 FGF21 FTO GHRL GLDC GNAT3 GRM4 GRM7 GRM8 HLA-DOA IL6 IRF1 KCNJ2 KCTD15 LCT MC4R MTCH2 NMB OPRM1 OR11H7 OR2J3 OR2M7 OR2T10 OR5A1 OR6A2 OR7D4 PENK POMC PRH1-TAS2R14 RGS6 SCNN1A SCNN1B SCNN1G SH2B1 SLC2A2 SLC2A4 SLC6A3 TAS1R1 TAS1R2 TAS1R3 TAS2R16 TAS2R19 TAS2R20 TAS2R3 TAS2R31 TAS2R38 TAS2R4 TAS2R42 TAS2R43 TAS2R46 TAS2R5 TAS2R50 TAS2R60 TAS2R7 TAS2R8 TAS2R9 TCF7L2 TRPA1 TRPV1 UBE3A

Column: Table2.xlsx-Supplementary2-Unnamed_51
Caption: Click here for additional data file
Genes (65): ADCY1 ADIPOQ AGT ASIC1 CA6 CD36 CEP290 CNR1 CPTP DENND11 EFR3B FFAR1 FFAR4 FGF21 FTO GHRL GNAT3 GRM4 GRM7 GRM8 HLA-DOA IL6 ITPR3 KCNJ2 MCM6 MTCH2 NMB NMU NOL9 OPRM1 OR10A2 OR2J3 OR5A1 OR7D4 OXTR PLCB2 POMC RGS6 SCNN1B SCNN1G SH2B1 SLC2A2 SLC2A4 SLC6A3 SPTA1 TAS1R1 TAS1R2 TAS1R3 TAS2R16 TAS2R19 TAS2R20 TAS2R3 TAS2R31 TAS2R38 TAS2R4 TAS2R42 TAS2R43 TAS2R5 TAS2R50 TAS2R60 TAS2R7 TAS2R8 TAS2R9 TCF7L2 TRPV1
